Paper: PMC11882776 (part 3 of 14)
Source: Rummagene, which extracts columns of genes from supplementary tables. Genes are given as human symbols even where the study used another organism, and not in the table's order.

Column: 41598_2025_89760_MOESM4_ESM.xlsx-Epi9-gene
Genes (1793): RNF166 MPRIP INTS6 NDUFS7 NLRP1 MDN1 SUMF2 RHCG HERC4 ULK1 DOCK11 MCRIP1 D2HGDH GNG2 NUDT22 FNDC3A NIBAN2 DIP2A TRANK1 ATF4 GLS EID1 ENTR1 CMTM7 CSTA PARP10 CHLSN MAP3K2 STK4 TMSB4X CEBPG ST6GALNAC6 SENP7 ARID3B RND3 CORO1A PPT1 FLI1 TRIM27 IL17RA SNRPA ZNF706 LCK KMT2D FAM120B DUSP4 VTA1 CEMIP2 NEK6 PCED1A GLRX SPIN1 INO80E TIA1 NDUFS3 IQGAP2 DENND3 HECTD1 KIF5B RELB COLGALT1 TACSTD2 VPS26B NOP56 ANAPC16 RCAN3 DSC3 NCKAP1L LANCL1 OXA1L FUBP1 MYO1F COX7A2 LDLRAD4 EEIG1 STING1 FOXK1 UXS1 RAC2 LUC7L3 PNMA1 HAVCR2 NR4A1 PPP1CB SNX9 ID1 CXCR4 THADA SPG7 PLSCR3 B4GALT5 DOK2 APOBR CRYBG2 IL16 RASSF1 SRSF2 H1-3 SLC35B2 BRD2 PER2 POLR3D FBXW7 MAT2A PTGER4 SLC3A2 CHD3 TCF4 CSF2RB MAP1S HTT GRHL1 ROCK1 PHF11 INPPL1 STX16 RASGRP2 STIM1 ZNRF2 POLM FADS2 ERG28 MED23 APMAP PRDX2 LPAR6 SH2B3 NUDT16 EVL NUCKS1 RHOF EPS8L1 MON2 ARHGAP45 LGMN TXNIP HCST ERCC6L2 LRPAP1 ACTR2 ALG3 DHX9 SLC5A6 RBM5 PROM2 HCFC1 HELZ AKAP13 SMAD2 PXN FLNA SBNO2 GANAB PGRMC1 SLC38A1 RBPJ TOR1AIP1 MTMR4 MDM4 SLC30A1 ADAR RNF19A MOB1A ZFP36L1 SMCHD1 ST6GAL1 RHOC PHF3 WDR81 CREBZF BORCS5 DENND4B OPTN ELP2 TYROBP PDE4D ARHGEF2 C14orf119 SLC4A7 ORMDL1 ITPR1 JOSD1 PHIP SEC14L1 ATP8A1 SRSF8 MICAL1 SP110 MTMR14 PLD3 RELT UTRN NUDT3 RMND5A C1QB GRK6 PSMD2 PSTPIP1 CALM3 EHBP1L1 HELB ZZEF1 HNRNPH2 LRCH4 AAK1 UBE2G1 DDX55 DRAP1 ATG16L2 RAB8B TTC39C RAB27A PIK3IP1 HSPB1 MCM3AP RAC1 HERPUD2 MLLT10 NFATC2 IL7R TAPBP PACS2 RBM25 ATP13A1 RGS19 NIBAN1 SLC39A13 EHD1 TNFSF13 ITGB1 MSL2 PTPN7 EPAS1 GBP5 SLC15A4 FAM53C NME3 CRAMP1 CDIPT TTC13 DNMT1 FMR1 AOAH PACS1 SLC25A38 PTPN1 PRKCH BIN1 SLC4A2 THOC6 PAXX SYNRG KLF13 KLHDC4 DEDD2 HNRNPL PPM1B PALM2AKAP2 GSTP1 MED13L SLC27A3 OXLD1 AUTS2 STX11 AP1B1 RALBP1 H1-2 NUP62 MRC2 CCS CD99 SLC29A1 TGOLN2 PLS3 GPSM3 PIP4K2A SKI ILF3 GNPTAB EPB41 MFNG DNAJC4 S100A14 MDFIC NUP42 ZNF638 FCHSD2 CBLB BRD3 ACSL4 RNPEPL1 NFKBIE YPEL5 TAF1D PARP1 TRAPPC12 SKAP1 INTS15 GIMAP2 ARHGEF1 KRT6B IRS2 CPQ SELL STK17A NFATC3 HSPA8 ZBTB1 FCHO2 MED15 PLCB2 TYK2 FHOD1 AP4B1 GUSB NFIL3 TRAF3 UCP2 PCNX2 SESN3 ISG20 TEX264 LPIN2 ZNF318 S100A9 DEF6 TTLL3 ETS1 NOTCH1 TMEM131L L3MBTL2 SNRNP27 CSDE1 MDM2 TFG ABCA7 NFKB2 TMEM140 GYPC SH2B1 TRPM7 PTPN22 EIF4G1 CD37 DUOX2 ITGAL GLIPR2 SSH2 LY75 ZNF101 ADAM10 SDE2 TMEM68 PHF19 ITGA5 TMEM59 POLR2I TMEM138 PPP1R9B DENND1A TRIM28 PI3 NECAP2 CHST12 PPP1CA EPS8L2 EMP3 VAMP1 SNRNP70 DSG3 HNRNPLL FAM193A H2AJ TRAF3IP3 HSPH1 CREBL2 XBP1 TMC6 RAB11A WRNIP1 DDX5 SLC12A4 SEPTIN7 ZNF562 SEL1L3 RNF4 PLEKHA2 KLF6 NDFIP2 PER1 DNPH1 ITM2A CNN3 PGGHG HSPA1B NAB1 BIN2 ITGB2 SPG11 JPT2 POLR2B PTTG1IP GIT2 TNFSF12 MAP3K14 SHISA5 TNRC6A KRT5 ABCD4 MICAL3 TXNDC11 CRIP1 IL32 BTN3A1 LETMD1 JAK1 NAAA PLEKHG5 PARP8 BBLN TPP2 NPEPL1 CLN8 SPRYD3 SEPTIN1 GMIP CNOT6L UNC13D CD7 GRK2 ALG13 CARS2 CIAO1 OTULIN VPS36 SLPI TRIB2 PPP4R2 OSBPL8 WAS MAN2B1 RARA POLR2G SOCS3 PPP6R3 ZNF644 MOB3A TTC7A PIK3R5 SETX RGS14 TIMP2 HERPUD1 SMAP2 PPP1R13L INTS10 CDKN1B LEPROTL1 CTNND1 PTPN12 AAMP ANXA6 GALT FNBP1 ZAP70 HIVEP2 BET1L RGS10 ZC3H7A NPC2 ADPGK SERPINB8 LBR PRKACB UBE4A SUPT5H RNF149 NCAPD3 NFKB1 NIN SRSF7 SEC11A TALDO1 CARD11 LNPEP SLAMF6 TMEM129 CDS2 ORAI2 NOTCH3 FPGS ERF IL1RN KRT7 ARAP1 WHRN VASP S100A8 ACBD3 CTSS CD63 JAK2 OSGEP ADCY3 CDC50A S100A11 STMN1 NCOR1 TBCD ELMO1 PPP1R15B SASH3 SAMSN1 GPRC5A NAP1L4 KLHL24 RESF1 TWF2 PLEKHO2 LMNB1 ETV6 ASH1L GPR183 CAMTA2 CAMSAP1 POGLUT1 NECTIN2 ARID4B OGT ARHGAP4 PPP1R35 EPC1 ZFYVE16 DNAJB11 PFN1 SVBP BCL11B CYB561A3 CKAP4 IKZF3 TGFB1 YTHDC1 SEMA4A GMFG PDPR GRK3 CLK1 SLC12A7 AAAS LBH KCTD12 NCK1 DDX6 CREM S100A6 OXSR1 GPR137B RGS12 CLUH LDHB PPP1R12A AGPAT3 TUBGCP6 ACAP1 PPIF OGG1 REL SLC15A3 KCMF1 CNTRL YY1 HERC1 PSAP HEXIM1 MPHOSPH9 NRBP2 SORL1 UBAC2 ATP6V0A2 ESYT1 LIPA CWC25 FAM3C OGA TTLL5 MEA1 TBC1D10C CIRBP RAPGEF6 CCL5 MGAT4A TMEM43 WDR6 ITGAX CDK9 UBB YWHAQ MLKL PTPN6 NAMPT ABI3 DDX17 NEDD4L PLIN3 SEPTIN2 SF3B6 ARPC4 LMF2 RGCC SHFL DOCK2 DCTN2 TRIM38 MIDEAS HMGCS1 EXOC4 STX5 TRRAP ENY2 TNIP1 IGFLR1 DOCK1 CCDC69 GRAMD4 CCDC9 TIAL1 TNFAIP8 FMNL2 PNP ADAT2 CPSF6 AMPD2 HS3ST3B1 IL6R IQSEC1 ARL4C FYB1 ACSF3 WWOX SIVA1 NCOR2 GLG1 MBNL1 RBM22 ATAD2B CYB5R1 CTSL DPYSL2 DNMT3A CD53 GRB2 SLC2A1 CNPY3 GSDMD GOLGA2 RAB6A UBE2B ARPC1A NEMP1 C1orf21 RNF115 DELE1 TGFBR2 DEGS1 SEMA4D SQOR DENND6A S100A13 GNS MTERF4 NFKBIA CEP128 ATP2A3 LAMTOR4 EEF1G ST8SIA4 VAV1 PTTG1 TSC22D4 HELLS PPP3CC TMX4 PARP12 IRAK4 NRP1 TMEM243 LIMD1 SPOCK2 SLC38A10 CHMP1A INSIG1 SEC16A PTPRJ DGKZ GCA CFL1 MMP14 SP140 TLN1 AMBRA1 KLHL5 RBM28 NPHP3 BTG2 SARAF RGS2 NUP50 IAH1 GLYCTK PTPRC FCGRT FERMT3 LIX1L RABGGTA RNF141 CYLD KDM2B SERPINH1 ACSL1 PGS1 CLIC4 GADD45B ALCAM ZNF217 TPP1 APEH LGALS1 SUPT20H PLCL2 LIME1 MEGF6 ERAP1 FANCA TCHP ITGA4 GIMAP4 MAPKAPK3 SMAD7 CYBA PPARD TNFAIP3 KDM5D DOCK8 DNASE2 CDKN2B BSG CLPTM1L TRNAU1AP WIPF1 SERPINB13 CD9 DAGLB DERA FKBP11 RASA3 TARBP1 LRP1 MAN2A2 KRT80 SCLT1 ARHGEF6 CAT CPPED1 PCF11 PPP1R16B TMC8 TP53 MALT1 RHOG KRT14 FMNL3 POLD1 NMD3 TOP2B LRP10 RBM38 CYTH1 PATZ1 ZC3H12D SIPA1 LPAR2 MROH1 CAPNS1 CERS2 FBXL15 CCND2 RRM1 SEPTIN6 TMEM175 CBFB ARL6IP5 POLG2 DENND4A UVRAG EGLN2 DNAJB6 CFLAR MTR LATS1 ALDH2 GRAMD1A CUL1 PTPRE VHL LRCH3 CHPF2 SLFN11 RIC1 ZBTB4 SLC75A1 DENR TMUB2 CEP57 SERPINB5 RBL2 KLF5 STOM MTCL2 ATF2 ADGRE5 BIRC3 PPP1R18 ADCY7 PRDX5 PKP1 CASK PECAM1 GPRIN3 GTPBP2 ST3GAL2 MYO15B IFITM2 SUGP2 NDUFV1 USP36 ADAM8 PLAAT4 POLK IFNAR2 DDB1 FLII PSMB10 RNF40 CEP120 SCO2 CBL HDAC4 JAML LAMTOR3 RERE BCL9L TNIK ARID5B TRAPPC4 FAM13B GGA2 INO80C SCAF11 TRABD IGF2R RNF103 LAD1 PDE7A ANKRD44 LY6E CMPK1 PSME1 RFX5 TTC31 TPM4 THEMIS2 B4GALT1 LPGAT1 ENG FHL3 MIEN1 WNK1 H1-10 DMTF1 SPRR2A RNF38 CLSTN3 ANAPC5 MAPKAP1 CYTH4 DOCK10 VEGFB KDM3A CTSC LIMD2 PIKFYVE ADD1 LRRK1 CREB3L2 STK17B SRF SERPINB9 ZMYM5 NDUFB8 FGL2 TSPYL2 PMAIP1 LGALS9 ZNF141 TCF19 IRF2BPL NSMCE3 HMG20B NDRG1 FANCI AMPD3 VIM LPCAT1 BABAM1 GRINA SAMD9L ABCF1 CD3E TMX3 DUSP1 LPXN CYRIB CCSER2 MT-ND4L PLXDC2 NR4A2 CEP85L SLC7A6 CSGALNACT2 RNF130 CAST GRN GNAQ NUDC RANBP9 MAF PARVG HSPG2 SPTSSA LTBP3 TOMM7 AP1M1 FKBP5 SLA SRRM2 ICAM1 SPATA13 CNTROB MPHOSPH8 TRPS1 PES1 MUC1 TRAF5 PSMB9 PRMT2 PHYKPL GATAD1 PPP1R15A CD14 NLRC5 AKNA NOP53 RETREG3 RAPGEF1 PKN1 SIRAL2 HDAC10 RAB24 MIER1 TNRC18 CHMP2A NCF4 TMPO SLC25A12 RNF44 KAT7 JAK3 ZDHHC8 FAM89B GPX4 CSRNP1 KBTBD2 RASSF5 VPS51 SPCS3 GNAI2 SH3YL1 ICAM3 SMAD4 MYADM GPBP1L1 PRCP PAM16 ITFG2 CD81 FXYD5 FAM78A ZFYVE27 ALOX5 ARID5A SMS CORO1C TMBIM4 KRT16 LAT ASXL1 DCAF8 ZNHIT6 POR MPV17 ABCG1 PTDSS1 TAGAP EIF4E3 PELI1 CXXC1 ALOX5AP MS4A6A RAB25 MIDN PHF1 GDI2 ZMIZ1 ERN1 FGD2 CTSD ZDHHC17 AP2A2 PPP2R2A BLTP1 KRT13 ASAP1 TSEN54 KMT2A LYN CTSH NABP1 MIF4GD SLC12A6 EPSTI1 ITPRIPL2 FCER1G CLN6 TCIRG1 ATP8B2 REPS1 SH3KBP1 SERTAD2 RGS1 PSMB8 GNL3L RABEP1 SRSF3 RASAL3 SLC39A11 SMIM15 ZFP36L2 NRIP1 M6PR EPPK1 P2RY11 LY6D PLEKHO1 HNRNPF GLB1 IRF7 FUT8 S100PBP CCDC88B INPP4A DYNLL2 IER3 FOXP1 EPHA2 DENND1C PPP2R5C ANXA5 SNX14 TPR ME2 RBM26 ACP5 RSBN1L HNRNPA0 NFATC2IP LARS1 CD40 ATL2 CSK KIDINS220 CD6 SMARCA2 SPRR3 WDR45B CYFIP2 RTL8C CKLF MLH1 CIITA OSBPL2 MARCHF6 MBOAT7 ORAI1 PAFAH1B2 PSPC1 WDR74 TASOR CD96 DDX3Y MSI2 RSU1 PPHLN1 ATXN2L SFXN3 CROCC RBM14 CYBC1 STIM2 MYO1C MYCBP2 GAS6 FXYD3 KRT19 UBE2L6 RAP1GDS1 INPP5K IKZF1 SPRR1B COTL1 RAB7A GLIPR1 PARP9 DNAJA4 ARHGAP18 MT-ND4 CCDC88C ZEB2 NONO FUOM ATF7IP STAT5B LFNG FMNL1 IL18BP NR4A3 MT-CYB H1-5 TRMT112 DENND2D ABCA2 JADE1 YWHAG ZDHHC13 NOP10 TYMS MAN2B2 DCK CDH1 PIP4K2B CD44 TMPRSS11D CD3D IL21R KRT17 ITGB7 TMEM263 PIM2 SLC23A2 ZNF331 PI4KA GNL2 ZDHHC5 CLCN7 IRF4 ZNF609 STAT5A HNRNPA2B1 ANP32A ZFP36 ZNRF1 SGPP1 FAM53B TUBGCP2 BTF3L4 RHOH IKBKE TGFBI BLTP2 APOL2 OTUD5 KCNAB2 HCLS1 TNRC6B MLLT6 SP100 APBB1IP PCMTD2 TBC1D2B DPP7 SKAP2 SEPTIN9 CNN2 MAML1 CHD1 EHF FAM107B PCNX3 SDC1 MTDH DENND5A PNPLA6 SUGT1 PITX1 MADD CD68 TNFRSF14 GIMAP7 TTYH3 APEX1 TMEM106A RCSD1 RNF167 MYLIP UBA7 SELPLG ST3GAL5 S100A16 CERK CLDN1 ENTPD4 MACF1 RFTN1 TP53I13 DDHD1 IGFBP4 ZBED5 CEP135 TP53INP1 HSD17B11 CHORDC1 ANKRD10 SYNE3 KANSL3 UHRF2 CD52 KLHL6 CYBB BICDL2 NUSAP1 ITPRID2 CRELD2 EVPL CALML3 HYOU1 GJB2 SRGN TOR1A SSH1 CD84 PLEC LCN2 TMEM245 NR1H2 KRT15 PPM1M TACC3 TJP1 SUN2 ARHGAP15 NAGA CNST HMGN3 ITK CHMP3 NAGK SLC12A9 HAPSTR1 LEPROT FGFR1OP2 SPN PCDH1 EMB TTC14 PDE4B CSNK1A1 LIMK1 NUPR1 RUNX2 RBM15 ABCB8 ANKLE2 ZC3H7B DDX60L CHD2 C6orf132 SNX19 C12orf57 PSD4 CST7 ACP2 IDUA RUSF1 SEM1 ANXA1 PDLIM5 MT-ATP6 MYH14 RBM6 GPATCH8 STK11 ZNF652 JUND CTTNBP2NL IFI30 THOC7 TRMT2A SIGIRR BIRC6 GPI SPTLC2 EIF4EBP1 NDOR1 ANAPC4 NECTIN4 QKI SH3BGRL CDR2 P2RX4 UBE2G2 SIK3 SATB1 ZNF267 UNC93B1 LITAF JMY SERPINB3 EML4 SNX17 APOBEC3G ATP5MG H4C3 SAMHD1 NUP98 HEXD ENGASE DSP SLFN5 UBAP1 FGD3 GLA S100A10 OXNAD1 HMGCR MAFB ZNF185 MRTFA PARP4 ITPR2 MSN GNA13 CAMKK2 RBM33 PTPN23 VOPP1 TRERF1 LTB PKD2 KRT6A N4BP2L1 HMOX1 VASH1 IRF6 TMEM63A TNFRSF1B PPP2R5D FBXW4 HPS1 SFT2D1 HGS TIMP1 MXD4 XPO6 SRRM1 CBX7 ANXA2 LMO7 PCSK7 H6PD RNASET2 MAFK IER3IP1 IL2RG CIC ARHGAP30 RUNX3 BTN3A3 ELF3 RALB NAA16 LCP1 PCNX4 RHOB MYO9B FUCA1 STT3A NADK PILRB DCAF1 TACC1 SLC2A3 ENTPD1 ST3GAL1 EDEM1 CD48 BICDL1 SEL1L IVNS1ABP PLEK TUT4 EMP1 SFMBT2 PNRC1 IRF8 OTUD1 ARRDC2 BTAF1 CMTM3 SF3A2 MKI67 SPI1 CLDN7 FAS MGAT2 ARRB1 CD58 STAT4 TM4SF1 MVB12B MAN2A1 PPL TCP1 SLC7A5 CARD19 AKR1A1 CYTIP RAD50 VSIR NAA40 PBXIP1 ATF3 UBE2V1 DCUN1D1 ID2 MYO1G PHF12 TRAF1 SCAMP2 SENP2 DUSP2 SYNE2 SLC35H1 CITED2 KCNN4 TGFBR1 TMEM219 SERF2 ZC3HAV1 BCL2L1 KLF9 SCAMP3 DENND11 CHST11 KDM5A RABGGTB FOXO1 CAPG CALML5 ADA2 SLC20A1 TANK PCM1 ABR NEK9 LYSMD2 FOXN2 CDC16 PIK3AP1 MCM6 FYN MTG1 ELOVL5 DUSP16 MRNIP RNF168 INPP5F INPP5D HSPA13 MAN1A1 EMC10 GLCCI1 MIIP LRRFIP2 PCK2 MAPK6 ANTXR2 RAB2A LDB1 YKT6 ZNF532 TBC1D22B IVL PPP2R1B DSE C1QA A2ML1 TRPV2 PERP CDCP1 POLR2H ATXN7 ELF1 MCL1 ATM PLXND1 SELENOF SF3B1 ACTB KMT2E GRHL3 JUP ACTR1B ATP2A2 NUP210 CPNE1 NOP58 BAX SLC43A2 LPP SACM1L MAST3 TAPBPL MYO6 RREB1 SPARC VPS13C FOSB SERINC5 NFKBID PDCD4 PAN2 MOGS MAL2 BPTF IL10RA ABHD2 TRIM22 SNRK PLCG2 IRF1 TRMO GAA WDR37 KLF12 SLC6A6 SNX20 TBC1D4 ADAM19 WAPL GPR132 EPM2AIP1 RASGRP1 VPS35L NNT RNF213 FABP5 CLEC2D EIF4H TMEM205 LSP1 LRRC8C SLC16A3 SFN CD83 H2AX CD2 B2M RABAC1 G3BP2 TENT5C UBXN11 SSR2 ITPKB CELF2 FARSB SLC25A37 CSF2RA ARPC1B BRF1 LEMD2 UBXN6 MAPRE2 HIVEP3 CCAR2 NINJ1 TXNDC15 PRKD2 SFI1 REEP3 RABGAP1L ITM2C RIPOR2 PRDX6 CD4 ATRX MTHFD1 IFRD1 ZFAND2A ISCU NEK7 BRD4 RASSF2 SMURF2 TAF1C HIGD1A IFI44L PIK3CG APBB3 ZYX TLK1 PREX1 DOCK7 OTUD4 TRIM8 ZMAT2 RAB4A TAF13 PIK3CD KLF2 CEBPB WARS1 ZHX2 HNRNPUL2 MGAT1 CD24 ITPA SLC5A3 ZNF83 PDP1 SHMT1 SH3TC1 KIF22 HEXA DRAM2 DNAJB1 TXNDC5 ZC3H3 PLOD3 HEBP2 ROMO1 PCNX1 STK10 EVI2A FBXO42 KDM6B MYO5B TATDN2 LYPD3 RBM3 LCP2 IRF3 CCDC88A NFYA OGDH BST2 TMEM109 KMT2C PRPF38B C1QC ORMDL3 USP20 DCAF12 CENPM CTSZ CMC2 IFI27 TMEM35B ZBTB25 CASP8 SYNGAP1 CSTB CPEB4 OAS2 NHLRC2 GSTK1 CD69 ARRB2 INTS4 MAP3K3 LASP1 APOBEC3C ARHGDIB LAPTM5 MEPCE TNS3 DBI CLDN4 NCAPD2 CLEC7A S100A2 PITPNC1 PCID2 CCM2 FCMR SLC1A4 RIN3 DYNLRB1 ARHGAP25 PHTF2 GLYR1 STX10 AKAP11 NAA20 RILPL2 MANBA CTDSP1 LAIR1 S100A4 SOCS1 CDC25B ADAT1 PDZK1IP1 PCNA SETD1B PAG1 C16orf54 JUN ZKSCAN8 CTSA PTPRS SLC43A3 UBXN2B TRIM29 PRKCB SUDS3 PIK3R1 EPHB3 BCOR ARHGAP9 CPSF7 ZBTB17 TMEM176B ANKRD13D TMEM63B BCL2L2 TRIM65 GLI4 CCND3 FOS DNAJA1 TSC22D3 EVI2B AKR1B1 BCL2 RNF11 ETNK1 STIMATE CBX4 TOR1AIP2 MECP2 BTG1 CORO7 ERICH1 RNPS1 CSRP1 CDC42SE2 MAP4K1 GTF2A1 TBCB SGTA CDK17 BTN3A2 DSC2 UBTD2 VAPA CCDC124 CNOT9 ZMYND11 NAA10 AHR PHC3 CCDC82 NUB1 IL2RB

Column: 41598_2025_89760_MOESM4_ESM.xlsx-Epi10-gene
Genes (2247): SLC12A8 CA12 TMEM234 ZFP91 CASP4 ITGB3BP MOB3A ATAD3B MAL2 LCN2 COQ8B KLF5 STOM RUSC1 BIRC3 JAML ATP6V1A ALKBH2 EPPK1 DUT MGST2 CLDN7 SDR16C5 TJP1 KDM5B GIGYF1 LRATD1 YAP1 ARHGDIB IL2RB CPSF3 SATB1 EHBP1 ETFB SFMBT2 ADGRG1 PLSCR1 ZSWIM4 EPHX1 OCIAD2 ZNF440 ELF3 MS4A6A KLF13 ARHGAP30 SACK1A NDUFB4 DENND1C CNKSR1 MAN1A1 FOXN1 SACK1B CRLF3 MAP3K13 ARPC1B SLC40A1 PLCXD1 POLR2I PIK3R5 PSMB5 ECH1 EPHX3 SLC43A3 RHPN2 MDFIC THOP1 PITX1 IGSF9 PTK2 TNFSF12 NCOA7 CYC1 TTYH3 ITGAL CLU AIMP2 RALGPS1 TXNDC5 CNOT6L NOTCH3 IRAK4 SGMS2 LRRC1 GSR QTRT1 GNAI2 MYADM KCTD3 ANO1 PTGR1 VILL HOMER2 S100A6 ABHD5 CDKN1B CCNE2 DNAH14 ADCY7 THEM6 FDFT1 RHOQ PGAP4 HCST SACK1H PAWR CFAP44 CCT3 PGAP2 TCEAL9 MT-CYB ECHDC2 ATM EMC4 UNC5B TSPAN1 PRDX1 RCC2 MCM6 SPN HERPUD2 EPHB4 FANCI DHCR24 S100A9 UNG ARHGEF11 LRRC45 GOLM1 DONSON ZMYND19 VSIR ARHGAP45 PAK6 KRT17 KCNK1 JAG1 UMPS SCARB1 CD7 ATP2A3 DNAJA4 PCP4L1 S100A8 PRDM1 SLC44A2 TMX2 MPHOSPH6 SMARCA4 LYPD3 ITM2C IQGAP2 DDX5 NOP56 IL2RG CYFIP1 U2SURP DAG1 HYAL1 SCNN1A NHSL3 APOL1 ROCK1 SMAD3 LIMD2 HEBP2 HECA FMNL3 ERBB3 SLFN13 IDH2 NYNRIN SERPINB4 INO80B IDUA TRAF3IP3 ABHD2 TALDO1 RAI1 TMTC3 TNFSF10 DUSP5 CHKA CASP14 NOL3 CRB3 LY6E CNOT12 LDAF1 SUV39H2 GABRE MICAL1 CSGALNACT2 SEPTIN9 GFUS RAB13 IFT43 ANKRD65 BNIPL CD52 FMNL1 LBH ARRB2 ARHGAP9 MTHFD1 ELAVL2 MCAT LZTS2 EXOSC4 PIP4K2A MCCC1 TELO2 POLE3 CCNC TSPAN9 DTX3L CDK3 CHP1 MPZL2 CTSS MARVELD3 EPB41L1 COL1A1 SPOCK2 ZNF219 IRF4 OGFOD3 PBX1 BAG1 SLC44A4 PDHA1 CYTH4 UQCR10 ATP5MF CSAD ATP8B1 NDUFAF8 B2M ALDH1L1 ARHGEF4 MYH14 WIPF1 DUSP10 PHGDH HERC2 NDUFB9 DOK2 POLA1 L2HGDH SLC12A4 RTN3 C16orf54 LRG1 DUOX2 VIM RRBP1 SELENOH LRP6 SPTBN2 MIGA2 FBXL8 TOPBP1 CCDC120 RUSF1 SEPTIN1 CREB3L2 ARID5A EVL GMDS SCO2 MYO1F LY6D DMPK SHMT1 CUL7 ANAPC7 CALML4 COA3 PCYOX1 ACP3 NECAB3 PIK3CG CHST6 ELMO1 CELSR1 ZNF750 TRAF1 TMEM141 AZGP1 UTP11 NT5C2 NIPSNAP1 PGM2 DEGS2 COMTD1 ADCY6 ASPSCR1 ACOX1 PHLDA1 GADD45GIP1 LGMN PEX13 TIMELESS PLEKHA4 GIMAP2 GSDMB SGPP2 PSTPIP1 POLA2 PLS1 B4GALT5 LRP11 TIMM13 TARBP1 NLRP1 ITGB8 ELL3 ITGAX SLAMF6 SLC28A3 MRI1 PDXK ASS1 IQANK1 UGGT1 CHST12 CALML3 ARHGAP5 TCF7L2 FOSL1 EHF COX6A1 NSDHL CENPU PLEKHH1 PXMP4 RASSF7 LDLRAD4 FBXO46 FAM13A EIF4EBP1 GPAA1 MT-ND1 CUEDC1 COX5B GRB7 RNPEPL1 INPP5D FAM162A GRAMD1A CRYBG2 PIAS3 PNPLA2 ADA2 ZFYVE21 PANK3 COX7C UQCRH ABI3 MELTF PROM2 RYBP FCMR ECI1 ANKRD18A UCHL3 LAIR1 CCDC125 GLIPR1 RGCC ELMO3 COPB2 SYTL1 BDH1 CDT1 ERRFI1 PTPA ZDHHC13 H2AZ1 CTSZ ABHD17C MOK ACAP3 LGALS3 CD37 DDRGK1 TMED3 ADGRE5 DVL3 EMB LMTK2 EPS8L2 CNTRL DOC2B LRIG3 SMCHD1 MSH2 BABAM1 GART EHHADH SH2B1 BLVRB AKAP13 ITGA2 SPARC REV1 VAV1 LRRC56 CENPT MBNL2 NSMCE3 CEACAM6 CST3 NOP16 ENAH SUCLG1 PHTF2 SHTN1 TEX9 TACC2 ZNF768 CRIP2 PGAM5 INF2 TLCD3A TPM2 MVB12A C19orf33 ABCA5 SCD PNPO TPD52 GTF3C6 CAPZB PGAP3 TMEM238 ACY1 IPPK NBEAL1 RALGPS2 DOCK8 ZNF552 WWOX CLUH SOX15 SETD7 CD82 KRT8 EID1 KCNC3 CD46 GIMAP7 HSPBP1 RAB25 STX11 RASAL3 TM9SF4 PIDD1 ARHGAP1 USP54 SACK1E CEP250 CKAP4 GM2A TMC6 PDIA5 EFNA1 CRACR2B CPNE7 ZYG11A SLC52A1 ARRDC1 BTG2 GPSM3 LGR4 ARHGEF16 ATP5F1B NMNAT3 MTFR1 STEAP3 GNPNAT1 CD99 CRAT KHDC4 FGD3 ABHD11 HS6ST2 SLC39A7 OVOL2 ALG3 PPM1H PCNX1 KRT13 BASP1 S100A14 KIAA1671 NEFH SCP2 CHORDC1 COG4 VPS9D1 SDCBP NINL TNFAIP3 RAB3IP OSMR UNC13B CEP85L CACFD1 FOXRED2 PLEKHG6 RSBN1 GPR183 TRPT1 CMPK1 PABPC1L TJP3 DUSP4 TMEM214 BCAP29 RHOH FOXN2 COASY ZYX ANO9 SEC14L2 SMPDL3B TGFB1 HEXD TACC1 SH3BGRL2 ADGRG6 XBP1 TRIP6 ALDH3A1 AIF1L LRRC8C SRGN RBM33 DMKN OSBPL2 TOMM40 ZFP36 LTBR PIK3R2 ANKRD9 DUS1L SNX19 ERN2 TMEM140 SIX1 FLNA FOXO1 FOXA1 NUMA1 PTN EXD2 RCC1 ETS2 EIF2B5 SLC7A5 ITGB6 CDC42BPA LNX1 SYCP2 GATM PRDX2 RMND5B MAST3 GAS2L1 ENSA PSMC3 PRKACB CDK2AP1 IFNAR2 SMAD7 ANXA4 HERC3 COL9A2 METRNL RELT GPRC5C MID1 ERGIC3 FCGRT DEAF1 AP4M1 CELSR3 TEAD4 SLC35C1 PA2G4 SESN3 P4HB DBI RIPK4 TRIP12 MCM5 SLPI TRAF7 MACF1 FCHSD2 SMAGP DENND1B GCHFR SEC62 MIMS2 WDR18 PDE4B GMIP BCAT2 DEF6 UQCC1 DLG5 CDC6 SIGMAR1 TMEM184A FAM3B CCM2 CDCA7 CSF2RB CRACDL MT-ND4L PICALM CFLAR RXRA HSF4 SREBF1 NQO1 ITPKB PGRMC2 NMRAL1 SCPEP1 CYB561 EXPH5 INPPL1 CTNND1 RNF212 GLS SPDEF MORC4 GFM1 CSTA FBLN1 CST7 NR3C1 ATP11B SCRN2 LARP4 TSC2 TECR KCTD12 BTF3L4 PLCB2 RAE1 DYNC2LI1 TSPAN15 DLG3 MICALL2 PLEKHH3 MYO5A ZXDC EBP PLXNB1 GTF3C5 DEPP1 NTPCR LPIN2 FANCL TUBA1C KRTCAP3 RBM41 LYST PNPLA3 ILDR1 PLPP2 CUL9 RBP1 MACROD1 PPM1M PPP1R16B NCOR2 C3 AP1S1 CLN6 FAM114A1 CHPT1 ID2 ICAM3 RIN2 OAZ1 STAT3 ZNF83 RBFOX2 KRT16 SLC75A1 CBLB CELSR2 MYO1D NDUFB7 NDC1 MIPOL1 DRC4 CBL SLC6A6 DSC2 SLC25A5 EVI2B RFNG CD48 RHOV HAVCR2 PSD4 TMEM161A ENOSF1 TFAP2A TIMMDC1 AQP3 LGALS1 CD4 TSPAN6 TSPO TM4SF1 KRT15 B3GNT3 MSMO1 GOLGA2 PODXL2 AACS CMTM3 USP11 CCT6A GK5 EPSTI1 SH2D3A ACVR1B ENDOV ZNF512B LY6K TLN1 PCED1A COBLL1 TMEM33 RAPGEFL1 IFITM3 P4HA1 FLI1 GPT2 NHERF1 FYN MTIF2 ACTL8 MDK PPP4R1 DPCD OPLAH DNAJC15 GOLPH3L SLC7A6 EMP2 OSBPL10 MUC1 RNASET2 ARHGAP18 HSD17B4 PARP14 AKR1E2 RDH13 INTU SLC2A3 TM7SF2 TAOK3 FAABTP CEACAM1 SELPLG ST3GAL1 SH3KBP1 IDH3B GSN ST14 SP100 FCER1G TM9SF1 DYNLT1 ICA1 TSPAN13 IL1RN CMTM4 VWA1 IGF1R IL20RA SMPD4 GGT7 MFNG CRABP2 RAC3 NFATC2IP EMP3 KDM7A CDKN2C GCN1 KRT4 GRHL2 TMSB4X CAD TCEA3 VPS25 SASH3 TLE2 MSRB1 SELENBP1 PCCA ACAD9 ATP8B2 HIPK1 PET100 TTLL12 ACTB YIPF3 NDUFS7 ARHGAP8 UQCRC1 NFATC1 CD9 AGRN HERPUD1 ADK SACK1C GPD2 MECOM CCND3 ARPC2 MORN2 QSER1 KLHDC7B PTPRK FAM111A TMEM176B VASH1 ATP5IF1 FXYD5 TMEM14A CACNB3 CXCL17 CD96 SPICE1 ACACA NOXA1 LRP5 EIF4G1 ARHGAP32 SH3BP1 HACL2 YBX3 DUSP2 PPL RESF1 NCSTN IFI16 TM9SF3 RGS19 TMEM59 VAMP8 PRKCB RUVBL1 ADGRL1 CYP4X1 FGD2 CREBL2 LCP2 PACSIN3 SPI1 CLCN3 SLC52A2 SP110 FAM111B EPB41L4A UBD POLE2 BCL11B NAPRT RAB8B UQCRQ SOCS3 HYI TRIM47 RASSF10 CYBB IFI27 ANKRD22 AOAH MTSS2 TNFAIP8 ALOX5AP BEX3 MBNL1 SQOR PIM1 MANSC1 SHISA5 RNF43 RSRP1 RAC2 ITGB7 ALDH1A1 C2CD2 S100A16 IL16 ST3GAL2 ESRRA GTF2I RARRES1 HSPG2 CIMAP1B EVA1C SOX2 CORO2A CDH24 CCDC85C PSMB2 BAIAP2 ITPKC MBD6 AKR1A1 NR4A2 MT-ND4 PREX1 USP21 ZKSCAN1 CNDP2 EPCAM RFC2 CHST11 NDUFB5 TMEM237 FXYD3 GJB2 RASSF5 ARHGEF19 PGRMC1 HOXD10 MTA3 PALM2AKAP2 CLEC2B EBPL RHOF ENTPD1 IFT122 SPPL2B GIMAP4 ZMYND8 PTPN3 SORD MAP3K8 PLXND1 DHRS1 SLC25A4 PCGF2 DCXR RAPGEF1 AKAP1 EEF1AKMT4 FTL NBL1 JAK1 DNAJB11 PTGES2 LDLRAP1 CARHSP1 DYNLT2B IL6R THBS3 PCNX3 H2AJ JCHAIN LAPTM4A SIX5 CERK TPST1 NRP1 ASAP2 EFS MBD2 CCDC6 ACAP1 TMEM134 NDUFV1 EPAS1 TYROBP P4HTM EML2 H3-3A SVIL MYO19 STOML2 LYPD5 SPIRE2 TRPV2 KREMEN1 AMN MYO9B CPD ARHGEF6 CORO1B ATRAID ARHGEF28 LRRFIP1 STK17A ERLIN1 CIITA ASAP3 EEF2K NFKBIE NDST1 ASL CBX6 BRIP1 SEMA4B NT5DC2 TRIM29 NDUFAB1 PCDH1 IER5L RPTOR HOXA5 PIK3R3 ZC3HAV1 SPINT2 IFRD2 SLC25A43 FARSA CSTF3 NFKBIA MVK DMWD STK39 PRDX5 HAS3 B3GNT5 NPNT CGN FASN LPXN HS3ST3B1 RFTN1 RASGEF1B GGCX DCUN1D1 ZNF561 COQ9 IRF8 KRT19 AMPD3 CDKN2A MIF SAMD1 RIPOR2 ULK1 BST2 UBAP2L HSD17B8 RERE SMPDL3A PLEKHA5 FZD7 GTF3C2 RALGAPA2 MCL1 ZMPSTE24 ILF3 TUBB4B TMED2 LRIG1 DLG1 TMEM165 UBE2L6 S100A2 ZWINT SLC29A2 PPP2R5C FERMT3 ANKRD44 BICDL2 WEE1 ADAM15 FAT2 KIAA1217 SLC37A1 NR2F6 PTPRC RNF166 ABCA13 PICK1 VARS1 ZEB2 STARD10 MAP3K6 BAIAP2L1 DENND5A ATN1 HACD3 RASAL1 HOXD11 CAMKK1 GNA13 PCYT2 ZNF692 EVPL PGCKA1 SAMD9 GPRC5A RAB5B NECTIN1 SF3A2 TFDP2 TMEM80 PILRB ZNF507 RIPOR1 HELLS KLK10 CALML5 FGFBP1 SNX20 GALNT10 SH3GLB2 KCNK6 PSMG3 ACP6 SLC1A4 NHP2 MUC16 GOT2 ZC3H12D UQCC2 OLFM4 A2ML1 RAD51B CDC42EP4 NFIC RASSF2 TMEM147 SENP2 IMPA2 CORO7 GRK3 CYB5R1 TTC22 ARPC1A GLCCI1 AGTRAP SHROOM1 TMEM125 TMEM79 SF3B3 PPFIA3 MUC4 WWC1 SKAP1 PLEKHO1 UBAC1 GGH BCL2L11 STRN3 BIRC2 CHCHD6 VPS45 MUC20 FADS2 EBNA1BP2 NFKB2 N4BP3 GDE1 SHROOM3 KEAP1 TSC22D3 RARG SLC25A10 GSTO2 CDC42SE2 CLDN12 XRCC3 ARID3A RGS1 SIPA1L3 ADGRF1 B4GALT2 ERI3 CDH1 ITK SERP1 MXI1 TRAF4 SGPP1 BCL2L2 PLEKHA2 TRIM16 PAFAH1B3 ATP2C2 PPP1R18 CEP170B HGS DGCR8 AHCY COQ4 SH2D4A WDR90 SH3YL1 PIK3R4 RAD9A DENND2B KIF1C NAALADL2 GPHN MLPH WARS1 RBM47 ARHGEF10L POLE RBPMS HOXA9 TEAD3 VAV3 GALNT3 ARID3B WFDC2 NANS DSP PPP1R13B CREM FGFR3 MAPK8IP3 CENPX PRPF40B IL21R RTEL1 GSE1 SLC44A5 POLDIP2 WNK2 MLF1 ALDH2 CARD11 SH3BGRL3 ATP2A2 ZNF185 S100A7A NIT2 LCK FRMD8 ARFGEF3 SEMA3F FYB1 CLK1 PCSK9 TEAD2 HAGHL CC2D1A HSPB8 CCDC24 TMC5 MMAB CCL5 EIF1 RDH10 TNIK BTG1 ST8SIA4 FAAH SLC25A39 ZNF544 POR CREB3L4 IFT81 RRM2 MED25 IFT172 CCDC14 OTUD1 SF3B6 HADH TMC4 RAB4A ANXA6 KNTC1 CASZ1 VGLL4 UPP1 IRX5 C3orf52 PDIA6 SLC4A7 RILPL2 ZMYM3 TMSB10 RND3 TMED9 LXN CYTH1 PTK7 PJA2 ADI1 MYBBP1A LMAN1 SELENOI PLEKHG2 ADAM19 ITM2A HACD2 MDH2 CBR3 CDC45 TMEM9 GNG2 PRRG2 PRKCH HES2 ZBTB42 LAMA5 UTRN FARP1 SH3RF2 BCCIP GRB2 MT-CO3 BOK NEIL1 MAOA SUSD4 LIG1 FKBP5 EFCAB11 CD3D ACTL6A CBFA2T2 WDR76 CDK4 MATCAP1 ADIRF MSH6 CCDC124 ETFA GRTP1 ACOX3 ZNF358 TMEM41A ATP5F1D DESI1 MT-ATP6 MCF2L VMP1 ZSWIM8 NES NIT1 KATNB1 CLSTN3 AHNAK CERS3 PSME2 CXCR4 MTUS1 SLC35F5 FH YIPF2 CTSC WBP1 CHID1 SARAF DOCK1 KAT2B CTSF OGT SIK3 SRPRB MCM2 CTNNBIP1 ESRP2 PON2 NCKAP1L GRK2 SLC10A3 GYPC SH3TC1 POFUT4 KCTD1 MT-ND5 RRM1 LIMK2 CDR2 RARA PIGR MGAT4B PECAM1 DARS2 ITGB4 FAM110C CTBP2 NUTF2 NUP85 TMEM54 VWA2 RAB5IF APBB1IP GINS2 SSH3 FEM1B ZDHHC5 IRS2 CLEC2D NFIX PARVG FZD6 FBF1 IRX3 NME2 PLOD2 ABCB6 PTPN14 LSR PRMT1 MAPK13 SIPA1 CNPY2 PLEKHG3 UNC13D LCP1 BMP7 PDLIM2 RCSD1 SLC15A2 IRF6 KLF12 CXCL16 PELI1 EXOSC2 HSBP1 ITPRIPL2 C1RL IDH1 PER2 BRME1 RGS2 TIMCC CYTH2 YBX1 NDUFC2 NDUFB6 ZNF117 TRMT44 FADD DTX4 ICMT SLC50A1 KRT5 PLCH2 SCX SNAPC4 RDH11 RIOX2 TMEM183A LPCAT1 PTPRF RASA3 CERS4 TBL1XR1 ASPH GDI1 DPYSL2 PRRG4 NEO1 CDKN2B IKZF1 SMG5 TPD52L1 GIPC1 CDC42BPG CHCHD2 USP1 SMC4 ATXN1 MAPRE3 RGS10 DRAP1 CCDC60 SYNGR1 MCEE CCND2 ALS2CL DPY30 VANGL2 PLTP MAP4K1 RASEF PAQR7 GOT1 PLAT CHD7 TIA1 SPATA13 CATSPER2 ZHX1 AKNA KANK1 GNA11 AMH RHOG NOP53 ZNF587B IQSEC1 HNRNPA3 ZNF462 DUS3L CELF2 ERBB2 PPFIBP2 SRD5A3 SH3BGRL PPP1R15A CYBA CREB3L1 TGFBR2 TBC1D8 ARHGAP26 LSP1 CAMK2G RAPH1 ELF1 SEC61A1 CEACAM5 A4GALT MCM4 MCM7 CD2 DOCK10 SREBF2 CDC42EP1 TYMS CD84 C1orf159 PRKDC PLEKHA7 MGAT4A RING1 ZNF664 ZNF133 UBAP2 HSD11B2 RNF207 GSDMC TXNDC17 NEBL HOOK2 HSPB1 APOBR GRHL1 PLEKHO2 PTPRJ NIPAL2 UGGT2 TMPRSS4 MROH6 TIMM10 PMPCA DUOXA2 COQ8A MT-ND3 MROH1 ANGPTL4 ETS1 TMEM132A SIVA1 AIG1 PTGER4 NPLOC4 PSME4 EDEM1 PPP1R15B ADIPOR1 MYC FBXW2 ANK3 PTK2B TANC1 USP6NL CLDN4 DTX2 FLNB POLR2H GSK3B S100A11 MEI1 MID1IP1 SEPTIN6 GPRIN3 MYO5B VPS37C IDO1 RGMB MAP1LC3A MT-ND2 ACSS2 ERG28 EXD3 DDX3Y EPN3 BCAM SFXN5 TRUB2 DSTN SLC25A23 EGFR CXXC5 PDE7A KMT5C MAF SORL1 NDRG2 FBXL19 PLD1 SLC2A9 SFN WSB1 NEURL1 ALDH3A2 HRAS PML DUSP23 SH2B3 EFNA5 ALDH1A3 SEZ6L2 PPFIBP1 PHRF1 TRPM4 TANC2 PKP3 DHRS11 DHRS3 MAPRE2 STIL ZNF121 SYNE3 REXO2 MALT1 CASP10 CDK2 SAMD9L TMEM45A BCL2 DUSP1 DYNC1LI2 KCNAB2 NCBP2 CORO1A MFN2 MSN SERPINB3 CREBRF PIK3AP1 ID1 CHAF1A PPP3CC OSBPL8 GPR87 BZW2 SMAP2 PLEKHA6 COMMD4 TM9SF2 FNBP1 MTA1 CAPN1 ABCA12 INPP4A MYO1B SERPINB9 SLC6A9 SPINT1 LAD1 EVI2A RNF39 SEC23B NPW MYO1G AGAP1 CD151 SANBR ALDH18A1 SDC1 PPIC SGSM3 PDLIM5 FRK TC2N PTPN18 SORT1 RAB3D ULK3 GNB1 STK17B ITPA OCRL IGSF3 PTPN6 CCDC69 MEIS1 HS6ST1 COA7 SHARPIN PNRC1 DCAF4 BBC3 PCNA DHFR NOS1AP RTKN ITPR1 INPP1 EPS8L1 ITGA5 TMEM131L CAPRIN1 NELFA HIP1R TBX3 GGCT BIN1 ZC3H3 GOLGB1 UACA CHCHD10 CAPN2 MED24 PTGFRN ZNF503 STXBP5 HOOK1 RBFA PRSS8 GNG12 ACP5 MYO5C PCDH7 KLHL6 ITGA4 IFT80 TYMP SCAMP4 YWHAE LGALS3BP SEPTIN8 LTBP4 DUOXA1 TSFM SACK1F LFNG SLC44A1 ATP9A RGL2 SOCS1 NFATC2 MTAP GPR132 RHPN1 PCBD1 COMT URB1 TOMM70 PTPRU DCTN1 F11R ANKS1A MPP7 ENTPD6 SP140 FGL2 NME1 RAPGEF5 GMPS UHRF1 SERPINB13 WDR4 PITPNM2 FABP5 CDC42BPB TCIM LRBA DHDDS TACSTD2 SERINC2 TTLL5 LZTS3 VSIG10 QSOX1 RPP25 CECR2 ERLIN2 SEC13 MAML3 PUSL1 DDHD1 SIDT1 HMGA1 ATP1B1 NPM3 SERPING1 HMGB3 TP53I3 POLD2 KCNS1 HSPA4L ATP5ME PTGES TRAK1 NFIB DCAF6 CYP4B1 S100A10 LRPPRC TBC1D10C ADSS1 NR4A3 HDGF ITGB2 SLC18B1 ACSL4 PARD3 KRT6A TSPYL2 CYP51A1 C1orf210 CENPM ARHGAP23 DHCR7 TRAF5 TMCO4 S100A13 TXNIP MACROH2A2 UBC SEMA4D CCDC88B ARL4C PGD HCLS1 CLEC2A TM7SF3 HDAC5 ARFIP2 ECSIT KLK11 PARD6B SELL CCDC82 TAX1BP3 RABEP2 TSEN34 RASGRP2 ARFRP1 VAMP2 HMGCR PTPN7 PFN1 SCRIB LPCAT3 SLC35F6 RAB27B DCBLD2 IFITM2 BIN2 AARS2 GNB4 SLA CD6 CETN2 E2F1 CRYBG3 PPP1R16A COTL1 SLC6A8 HES1 ARG2 CDC50B TUFT1 TAP1 PRR15L NECTIN4 BARX2 KRT10 TSPAN3 GPC1 CYTIP CHTF18 CARMIL1 GTF2IRD1 ZBTB7C ASF1B MFN1 TBC1D2B LDLR NUP107 RUNX3 PIK3R1 KMT2E ATL2 LNX2 SAMHD1 PIGQ PFKM KLHDC3 MTX2 CD83 ATP2C1 GLUL ST3GAL5 IL7R ISG20 SHPK PCSK7 IL20RB TMEM44 MCM3 GATD1 ARHGEF26 AKIRIN2 STAP2 BSG MYO6 CAMSAP2 MOB2 EPHA2 STK4 TOM1L1 GALE SLC38A7 ZAP70 ATP5MC1 RUVBL2 TFG TFAP2C UBXN11 ANXA8 GADD45B CD24 SPTSSA RFC4 TONSL RAP1GAP2 MYOF MYL12A RSRC1 LEPROTL1 DSG3 ARHGAP25 LAPTM4B SH3BP4 CENPW NCF4 SAMSN1 JPT2 CEP72 SAMD12 SEMA4C SUN2 PTPRE CEP70 KRT80 SNX5 TPBG PFKFB3 DOCK11 KLF6 MINDY1 PTPN22 LIPH TAF7 SLC25A37 FDPS QKI TRAP1 HDHD3 GGT6 CLTB TMC8 COPG1 TMEM254 ZC3H12A RHCG LPIN1 CD53 MBP DSC3 WAS MARVELD2 PATJ TTC31 RASSF3 KYNU STAT4 KRT7 TUFM SLMAP UAP1 THEMIS2 PSMB1 GFM2 CRYBG1 RAB10 GMFG SDCBP2 FTH1 RELB ARHGEF1 CCHCR1 BSPRY BCR ROBO1 CRIP1 MTG1 CTSB PPP1R13L RGS12 KDM1A DSG2 PCLAF FAM174B TRMT10C TRIP10 SRPK1 PRSS22 CYB5A TMEM63B IDS POLD1 CSK ZNF784 LAMA3 ECT2 IMPDH2 NUDT5 PERP PAG1 CDH3 ITGA3 PLCG2 LTB4R ESRP1 GSTP1 FYRD1 HSD3B7 RAP1A ENKD1 GPR137B ARHGAP15 PLXNB2 EXOC6B NCK1 EPC1 GTF2B CFB MAP7 SOX7 PKP4 JUP PRSS21 TEDC1 MFSD6 TMEM40 TFDP1 CTTN EPN2 HES4 ACAT2 GALNT14 TSKU DYNC2I2 IKZF3 CLDN1 LLGL2 RCN1 PTPN1 DDX6 NIN MYL6B MTARC1 ACADVL SOX21 CBLC TMBIM6 CCDC88A GPAT2 AKAP8L TRPV1 HUWE1 PDLIM1 WNK1 UCK2 KLK8 SNRPB PTK6 MAB21L4 ATP10B CTNNA1 TOMM6 GAK PLXNA3 NRBP2 CD3E IL17RC PPOX PLEK RHBDL2 PLEKHG4 IL10RA PDCD5 C1orf35 PRKACA SLC1A5 BACE2 PPM1L NDUFS1 ENTREP3 RASIP1 CDK18 SLC5A6 NFIA G6PD PWWP3A FAF1 TFRC LAPTM5 PIM2 RMI2 SSRP1 UVRAG LIX1L DENR TGFBI DHRS13 PRXL2A FAM78A FERMT1 SDC4 GABRP OTUD7B TAGAP DOCK2 IL36R ZFP36L2 ENG BBS1 ALDH3B2 S100A4 PHETA2 FAM107B ANXA3 FUT3 TPM4 SLC6A14 BCAR1 WNT7B DDX49 BMAL2 CHDH DPH6 DHX32 TNFAIP2 MDM2 JAK3 CITED4 ARPIN TINAGL1 JUND MT-CO2 MNMIP1 CSRNP1 MCCC2 DEFB1 AURKAIP1 MGA RIBC2 BLCAP AGR2 TIMP2 DDR1 PIK3CD RANGAP1 OPA1 PWWP2B DOCK6 TCF19 DGAT1 NCKAP1 PPP2R3A IGF2BP2 CAMSAP3 PDIA3 PAPLN LTB ZNF331 PARP8 CERCAM IGFLR1 APRT TOP3B NUDT8 PDZK1IP1 ECHS1 UCP2 SBNO2 TNFRSF1B FANCA PDCD10 NUPR1 PLCL2 SPHK1 RNF121 SIPA1L2 TTC39A SELENOW STK10 CKB EIF6 ORAI2 ABCC5 PAK4 ACSF2 CYFIP2 NAA20 PRKCI S100P XDH EYA2 CX3CL1 GJB5 HLTF SYTL4 CYRIB PEBP1 HOXB3 PITPNB BRI3BP BAG6 ZFYVE9 HIGD1A NCCRP1 INAVA GALNT7 SEC14L1
